Paper: PMC10805503
Source: Rummagene, which extracts columns of genes from supplementary tables. Genes are given as human symbols even where the study used another organism, and not in the table's order.

Column: JCMM-28-e18007.nxml-TABLE_1-Gene
Genes (9): ATG12, ATG5, ATG7, CD86, GAPDH, GPX4, MRC1, SLC7A11, TFRC
